Paper: PMC8515646
Source: Rummagene, which extracts columns of genes from supplementary tables. Genes are given as human symbols even where the study used another organism, and not in the table's order.

Column: JEM_20211427_TableS2.xlsx-Sheet1-gene_symbol
Caption: 55.5% of which were inducible in outgrowth cultures (Fig. 1, B and C; and **Table S2**)  lists positions and genomic characteristics of all integrations mapped in this study  Click here for additional data file
Genes (37): ERC1, EPS15L1, RABEP1, ITGAL, ZNF486, JPT2, PDS5B, NEK7, ZBTB38, STAU1, YTHDC2, NMRAL1, ZNF274, NEK3, SETX, ERP44, GTPBP1, NUP188, ZNF721, EPB41, TCF12, KCNA3, SCAMP4, FERRY3, CCDC57, SAMD4B, IQGAP1, WNK1, ATP2B4, PARD3B, ZNF460, NKTR, ZFP30, ZNF557, ADIPOR2, OR4D2, ZNF140
